Source: Rummagene, which extracts columns of genes from supplementary tables. Genes are given as human symbols even where the study used another organism, and not in the table's order.

Genes (7): C2, C3, C4A, C5, C6, C7, C9
Column: Table_7.xlsx-Sheet1-Unnamed_7
Caption: well as 115 between B. napus and A. thaliana ( Figures 4A, B , **Supplementary Table 7**)  Click here for additional data file

Paper: PMC10067767
